Paper: PMC11165132
Gene lists read by software from the paper's tables and supplementary files (Rummagene). Names were converted to human gene symbols, whatever the organism studied; row order is not kept.

Column: fphar-15-1366279.nxml-TABLE_5-Gene_name
Genes (8): CYP3A4, UGT2B7, AR, HMGCR, PTPN1, HSD17B1, MMP9, AKR1C3

Column: Table2.XLSX-TAR-GEN-UniProt_Gene; Table2.XLSX-GEN-PAT-UniProt_Gene
Genes (29): HMGCR, PIK3CG, NR1H4, HSD17B1, HSD17B2, PTPN1, GUSB, NR1H3, UGT2B7, ALOX5, NR1H2, ADORA3, MMP9, NOX4, CYP3A4, ALOX15, PPARA, PRKAB1, MET, AR, NTRK2, AKR1C3, AKR1B1, ADRA2A, IL2, TNF, IGF1R, ALOX12, GAA
